Paper: PMC11929204
Source: Rummagene, which extracts columns of genes from supplementary tables. Genes are given as human symbols even where the study used another organism, and not in the table's order.

Column: 12943_2025_2290_MOESM5_ESM.xlsx-n_449_genes_FaDu-449_genes_in_FaDu; 12943_2025_2290_MOESM5_ESM.xlsx-n_449_genes_Kyse30-449_genes
Genes (449): ABCE1 ACLY ACP1 ACTB ACTR3 ADAMTS1 AIMP2 AK2 AKAP12 ALDOA AMD1 ANLN ANP32E AREG ARHGAP29 ARHGDIA ARPC5L ATAD2 ATF4 ATP6V1B1 ATP6V1D AURKA AURKB BHLHE40 BIRC5 BMPR1B BRCA1 BRCA2 BST2 BUB1 BUB1B BYSL C1QBP C1S CACYBP CALB2 CAMK1D CANX CAP1 CBX3 CCDC88A CCNA2 CCNB2 CCNE1 CCT2 CCT3 CCT4 CCT5 CCT6A CCT7 CD274 CD44 CD74 CD99 CDC20 CDC25A CDC42EP2 CDC45 CDC6 CDCA8 CDK1 CDK2 CDKN1A CDKN3 CENPA CENPE CENPF CENPN CFB CHEK1 CIT CKS1B CKS2 COL17A1 COQ8A CSF1 CSTF2 CTPS1 CXCL8 CYB5B CYC1 CYP51A1 DBF4 DDX10 DDX18 DDX21 DDX39A DDX60 DEPDC1 DHCR7 DHX15 DHX58 DIAPH3 DKC1 DLGAP5 DNMT1 DOCK4 DONSON DPYSL3 DSCC1 DTYMK DUSP4 DUSP6 E2F3 EBP ECM1 ECT2 EDN1 EIF1AX EIF2S1 EIF3D EIF3J EIF4A1 EIF4E EIF4EBP1 EIF4G1 EIF4G2 ELL2 ELOVL5 ENO1 EPB41L2 EREG ERH ESPL1 ETF1 ETS1 ETV5 EXOSC4 EXOSC9 EZH2 F3 FADS1 FADS2 FASTKD4 FBXO5 FGD6 FGFR3 FKBP5 FLNA FLNB FOSL1 FOXC2 FSCN1 FUS FYB1 FZD8 GAPDH GBE1 GBP4 GINS3 GLA GLIPR1 GLO1 GNAI3 GNL3 GOT1 GOT2 GPRC5C GSK3B GSPT1 H2AX H2AZ1 H2BC12 HBEGF HDGF HELLS HMGA1 HMGB2 HMGCR HMGCS1 HMMR HNRNPA1 HNRNPA2B1 HNRNPC HNRNPD HNRNPR HPRT1 HSP90AB1 HSP90B1 HSPA5 HSPA8 HSPA9 HSPD1 HSPE1 HUS1 HYOU1 IDI1 IDUA IER3 IFI44L IFIT1 IFIT2 IFIT3 IFITM1 IFNG IL1A IL1B ILF2 ILF3 IMMT IMP4 INCENP INHBA INSIG1 IPO4 IPO7 IRF9 ITGA2 ITGA3 ITGA5 ITGB1 ITGB4 JPT1 KIF11 KIF15 KIF18B KIF20B KIF23 KIF2C KIF3C KIF4A KIF5B KLF6 KNL1 KPNA2 KPNB1 KRT13 KRT15 KRT4 KRT8 LAMA3 LAMB3 LAMC2 LAMP3 LAT2 LDHA LDLR LFNG LGALS1 LIF LMNB1 LYAR MAD2L1 MAP3K20 MAST3 MCM4 MCM6 MELK MID1 MKI67 MLLT11 MMP1 MMP10 MMS22L MRTO4 MSN MT2A MTHFD2 MVD MX1 MXD1 MYBL2 MYH9 MYO1E NCBP1 NDC80 NDUFAB1 NDUFAF4 NEK2 NF2 NIP7 NKX3-1 NME1 NOC4L NOLC1 NOP14 NOP16 NOP2 NOP56 NPM1 NR6A1 NSD2 NUCLEOLIN NUP205 NUP50 NUSAP1 OAS2 ODC1 ORC6 PA2G4 PAICS PBK PCNA PDK2 PES1 PFN1 PHF5A PHLDA1 PHLDA2 PIF1 PITPNB PLAG1 PLAUR PLEK2 PLEKHG2 PLK1 PLK4 PNP POLE4 POLQ POLR3G PPA1 PPAN PPIA PPM1G PPRC1 PRC1 PRPS1 PSMA1 PSMA3 PSMA4 PSMA7 PSMB2 PSMB3 PSMC3IP PSMC4 PSMC6 PSMD1 PSMD12 PSMD13 PSMD14 PSMD3 PSMD7 PSMD8 PTGES3 PTGS2 PTHLH PTTG1 PUS1 PVR PWP1 PXN RABEPK RAC2 RAN RDH11 RFC3 RNPS1 RPS2 RRM1 RRM2 RRP12 RSL1D1 SAP30 SCD SCG2 SDC3 SDF2L1 SELENOP SERBP1 SERPINB2 SERPINB8 SERPINE1 SGK1 SHC1 SLC19A1 SLC25A3 SLC29A3 SLC38A2 SMC2 SMC4 SMS SNRPA SNRPB SNRPB2 SNRPD1 SNRPG SOX9 SPAG5 SPC24 SPC25 SPCS3 SPHK1 SPRY2 SQLE SRM SRPK1 SRPRA SRPRB SRSF2 SRSF3 SSB SSBP1 SSPN STARD4 STIL SYNCRIP SYNPO TACC3 TAP1 TCF7L1 TCOF1 TCP1 TDRD7 TFDP1 TGFB1 THNSL2 THRB TK1 TMEM158 TNC TNFAIP3 TOMM40 TOP2A TPX2 TRA2B TRAIP TRIP13 TROAP TSC22D1 TTK TUBB TUBB2A TUBG1 TXNL4A TXNRD1 TYMS U2AF1 UAP1 UBE2C UBE2S UBE2T UCHL5 USP1 VAMP5 VBP1 VDAC1 VDAC3 WARS1 WDR43 WDR74 XAF1 YRDC YWHAE YWHAH YWHAQ YWHAZ ZNF112 ZYX

Column: 12943_2025_2290_MOESM5_ESM.xlsx-n_46_genes-Gene
Genes (46): ARHGAP29 CDKN1A COL17A1 CXCL8 DPYSL3 DUSP4 ELL2 ETS1 ETV5 FGFR3 FOSL1 FSCN1 GLIPR1 GPRC5C HBEGF IDUA INHBA ITGA2 ITGA3 ITGA5 ITGB4 KLF6 KRT13 KRT4 LAMA3 LAMB3 LAMC2 MMP1 MMP10 MT2A MXD1 NME1 NOLC1 ODC1 PDK2 PHLDA1 PHLDA2 PLEK2 PNP PTHLH RAC2 SERPINB8 SERPINE1 SPHK1 SPRY2 TMEM158

Column: 12943_2025_2290_MOESM5_ESM.xlsx-n_16_genes_Intersect_scRNAseq-n_46_genes
Genes (45): ARHGAP29 CDKN1A COL17A1 CXCL8 DPYSL3 DUSP4 ELL2 ETS1 ETV5 FGFR3 FOSL1 FSCN1 GLIPR1 GPRC5C HBEGF IDUA INHBA ITGA2 ITGA3 ITGA5 ITGB4 KLF6 KRT13 KRT4 LAMA3 LAMB3 LAMC2 MMP1 MMP10 MT2A MXD1 NOLC1 ODC1 PDK2 PHLDA1 PHLDA2 PLEK2 PNP PTHLH RAC2 SERPINB8 SERPINE1 SPHK1 SPRY2 TMEM158

Column: 12943_2025_2290_MOESM5_ESM.xlsx-n_16_genes_Intersect_scRNAseq-brown_module_WGCNA
Genes (296): ACTB ACTG1 ACTN1 ADAMTS1 ADK ADM ADRB2 AGTRAP AHNAK2 ANPEP ANXA2 ANXA5 ANXA8 ANXA8L1 AP3S1 APLP2 APOL1 APOL2 APP ARPC2 ARPC4 ATP1A1 AVPI1 B4GALT1 BDKRB1 BPGM C12orf75 C19orf33 C3 CALD1 CALR CALU CAPN2 CAPNS2 CASP4 CAV1 CAV2 CAVIN1 CAVIN3 CCN2 CD151 CD59 CD99 CDCP1 CDH13 CDH3 CLCA2 CLCF1 CLDN14 CLEC2B CLTB CNDP2 CNN2 COL17A1 COL5A2 COLGALT1 CRIP2 CST3 CTSB CTSH CXCL1 CXCL14 CXCL2 CXCL3 CXCL8 CYB5R1 CYBRD1 DAPK3 DDIT4 DHPS DKK3 DLK2 DLL1 DNAJB1 DNASE2 DST DUSP1 DYNLT1 EFEMP1 EFNA1 EFNB1 EHD2 EIF1 EIF3H ELOF1 EMP3 ENO1 EPAS1 EPGN ERRFI1 ETS2 F3 FARSA FBXO2 FBXW9 FEZ1 FHL2 FKBP5 FKBP9 FLNA FLNB FOSL1 FSTL3 FTSJ1 G0S2 GADD45GIP1 GALNT18 GALNT2 GCDH GEM GET3 GJB2 GJB6 GLUL GM2A GNA15 GNAI1 GNG5 GPSM2 GSDMC GSDME GUK1 HCAR2 HIF1A HLA-E HSP90AA1 HSPA1A HSPA1B HTRA1 ICAM1 IER2 IER3 IGFBP2 IGFBP3 IL18 IL20 ILK INHBA IRF1 ITGA3 ITGA5 ITGA6 ITGB1 ITGB4 ITGB6 JUN JUNB KCTD11 KLF10 KLF6 KRT14 KRT17 KYNU LAMA3 LAMB1 LAMB3 LAMC2 LDHA LDHB LGALS3BP LGALS7 LIMA1 LOX LPXN LTBP1 MAN2B1 MAP4 MFAP2 MFAP5 MLF2 MSLN MT1E MT1X MT2A MVP MYDGF MYH9 MYL12A MYL12B MYL6 MYO1E NDFIP2 NDRG1 NEDD9 NEFM NFKBIA NFKBIZ NNMT NOSIP NPNT NPTN OAT OVOL1 P3H2 P4HA2 PALLD PAM PANX1 PDLIM1 PDLIM2 PDLIM7 PDPN PDZK1IP1 PFN1 PGAM1 PHLDA1 PHPT1 PLEK2 PLIN3 PLK2 PLK3 PML POLR2L PPIB PPIF PPP1R15A PRDX2 PRDX5 PRKCSH PRSS23 PTGFRN PXN PYGL RAB31 RAB32 RAD23A REXO2 RHEX RHOC RIPK2 RNASEH2A RND3 RNF141 RSU1 S100A10 S100A2 SAA1 SEMA3C SERINC2 SERPINB5 SERPINE1 SERPING1 SERTAD1 SFN SLC16A1 SLC1A4 SLC2A1 SLC31A2 SLC38A2 SLC39A6 SLC43A3 SLC75A1 SLCO4A1 SOD2 SP100 SPHK1 SPINK6 SPINT2 SQOR SRI STOM STX10 TAGLN2 TAX1BP3 TENM2 TES TGFBI THBS2 THSD1 TIMP3 TMEM43 TMSB10 TNFAIP3 TNFRSF12A TNFRSF21 TPM2 TPM4 TREM2 TRIB1 TRIR TRMT1 TSPAN4 TSPO TUBA4A TUBB6 UAP1 UQCRC1 VCL VIM WDR83OS WDR91 XG ZFP36 ZFP36L1 ZFP36L2 ZYX

Column: 12943_2025_2290_MOESM5_ESM.xlsx-n_16_genes_Intersect_scRNAseq-shared_n_16_gene; 12943_2025_2290_MOESM7_ESM.docx-0-Gene
Genes (16): COL17A1 CXCL8 FOSL1 INHBA ITGA3 ITGA5 ITGB4 KLF6 LAMA3 LAMB3 LAMC2 MT2A PHLDA1 PLEK2 SERPINE1 SPHK1

Column: 12943_2025_2290_MOESM5_ESM.xlsx-n_16_genes_Intersect_scRNAseq-pEMT_signature
Genes (13): CDH13 EMP3 INHBA ITGA5 LAMA3 LAMB3 MMP10 MMP2 P4HA2 PDPN SERPINE1 TGFB1 TNC

Column: 12943_2025_2290_MOESM5_ESM.xlsx-n_16_genes_Intersect_scRNAseq-pEMT_overlapping_genes
Genes (5): INHBA ITGA5 LAMA3 LAMB3 SERPINE1

Column: 12943_2025_2290_MOESM5_ESM.xlsx-n_5_genes_OS-Gene
Genes (5): HBEGF ITGA5 MT2A NOLC1 RAC2

Column: 12943_2025_2290_MOESM5_ESM.xlsx-n_13_genes_N-status_TCGA-gene
Genes (13): ARHGAP29 DPYSL3 ELL2 ETV5 FGFR3 INHBA ITGA5 KRT13 MXD1 NME1 SERPINB8 SERPINE1 TMEM158

Column: 12943_2025_2290_MOESM5_ESM.xlsx-n_18_inv_vs_non-inv-Gene
Genes (17): ADGRF1 BAIAP3 CLIC3 DHRS3 GPRC5C LTBP3 MTUS1 MXI1 NEDD9 NEIL1 NOTCH3 ODC1 PGPEP1 RGS2 RHOV YPEL3 ZNF362

Column: 12943_2025_2290_MOESM5_ESM.xlsx-invGRN_genes-gene
Genes (59): AARS1 ABL2 ACTN1 ALDH3A1 AREG ARHGAP29 ATP5MC2 CAP1 CAV1 CAV2 CBX7 CCDC6 CDCP1 CLSTN1 DUSP6 ENO1 ERBB2 F3 FADS1 FLNA FSTL3 GGT6 HINT1 HSPA12A HSPH1 IGF1R IGF2BP2 INHBA ITGA3 ITGA5 ITGB1 ITGB4 JAG1 KLF10 KPNA4 LAMB1 LAMB3 LAMC2 LRRC59 MACF1 MAP4K4 MLLT6 MSN MUC20 MYH9 MYO10 MYO1B NFIA PKM PTGS2 PXN RNPC3 SNAI2 SPHK1 SSR3 TAPT1 TFDP2 TRIB1 WNK2

Column: 12943_2025_2290_MOESM7_ESM.docx-1-Gene
Genes (5): DDIT4 FADD ITGB4 NCEH1 TIMP1

Column: 12943_2025_2290_MOESM7_ESM.docx-2-Gene
Genes (59): AARS1 ABL2 ACTN1 ALDH3A1 AREG ARHGAP29 ATP5MC2 CAP1 CAV1 CAV2 CBX7 CCDC6 CDCP1 CLSTN1 DUSP6 ENO1 ERBB2 F3 FADS1 FLNA FSTL3 GGT6 HINT1 HSPA12A HSPH1 IGF1R IGF2BP2 INHBA ITGA3 ITGA5 ITGB1 ITGB4 JAG1 KLF10 KPNA4 LAMB1 LAMB3 LAMC2 LRRC59 MACF1 MAP4K4 MLLT6 MSN MUC20 MYH9 MYO10 MYO1B NFIA PKN1 PTGS2 PXN RNPC3 SNAI2 SPHK1 SSR3 TAPT1 TFDP2 TRIB1 WNK2
